Paper: PMC9366276
Source: Rummagene, which extracts columns of genes from supplementary tables. Genes are given as human symbols even where the study used another organism, and not in the table's order.

Column: etm-24-03-11498.nxml--Unnamed_0
Caption: the prognostic value of the expression of KLFs, univariate Cox regression analysis was performed (**Table II**)  Univariate and multivariate Cox risk ratio analysis of KLF gene expression and overall survival in patients with kidney renal clear cell carcinoma with The Cancer Genome Atlas dataCharacteristicAgeSexGradeStageKLF2KLF3KLF4KLF5KLF6KLF7KLF8KLF9KLF10KLF11KLF12KLF13KLF15KLF16
Genes (14): KLF10, KLF11, KLF12, KLF13, KLF15, KLF16, KLF2, KLF3, KLF4, KLF5, KLF6, KLF7, KLF8, KLF9
